Gene lists read by software from the paper's tables and supplementary files (Rummagene). Names were converted to human gene symbols, whatever the organism studied; row order is not kept.

Genes (23): AURKA, ABRAXAS1, FANCC, ATR, BRIP1, BAP1, FANCA, ATM, ERCC2, ARID1B, ATRX, BRCC3, BLM, EMSY, BRCA2, BRCA1, CHEK1, CDK12, BARD1, ERCC1, FANCB, ARID1A, CHEK2
Column: 41598_2018_22022_MOESM1_ESM.docx-0-List_of_the_69_genes_analyzed
Caption: recombination genes and consequently have the best overall survival, this gene panel (supplementary table **S1**)  Supplementary table and figures

Genes (23): MRE11, PIK3R1, BABAM1, FANCL, FANCM, MDC1, H2AX, FANCF, HDAC2, FANCI, HDAC1, GATA3, FANCG, HDAC3, PPP2R2A, PIK3R2, FANCD2, PIK3CA, PALB2, FANCE, PARP1, NBN, MAD2L2
Column: 41598_2018_22022_MOESM1_ESM.docx-0-List_of_the_69_genes_analyzed_1
Caption: recombination genes and consequently have the best overall survival, this gene panel (supplementary table **S1**)  Supplementary table and figures

Genes (22): XPA, SLX4, UIMC1, RPA1, TOPBP1, RAD54L, TDG, XRCC2, RAD51, PTEN, RAD51D, XRCC4, TP53BP1, RAD17, RAD51B, XRCC3, RBBP8, SMARCA2, RNF168, RAD50, RAD51C, SMARCA4
Column: 41598_2018_22022_MOESM1_ESM.docx-0-List_of_the_69_genes_analyzed_2
Caption: recombination genes and consequently have the best overall survival, this gene panel (supplementary table **S1**)  Supplementary table and figures

Paper: PMC5826933
